Gene lists read by software from the paper's tables and supplementary files (Rummagene). Names were converted to human gene symbols, whatever the organism studied; row order is not kept.

Genes (6): ACTN4, HSPA5, IREB2, PTEN, TPT1, ZFP36
Column: ZhongNanDaXueXueBaoYiXueBan-49-8-1341.nxml-表1-靶向_底物

Paper: PMC11628234
